Source: Rummagene, which extracts columns of genes from supplementary tables. Genes are given as human symbols even where the study used another organism, and not in the table's order.

Genes (25): CCL1, CCL11, CCL13, CCL14, CCL15, CCL16, CCL17, CCL18, CCL19, CCL2, CCL20, CCL21, CCL22, CCL23, CCL24, CCL25, CCL26, CCL27, CCL28, CCL3, CCL4, CCL5, CCL7, CCL8, CX3CL1
Column: DM2021-7842035.nxml--Chemokine
Caption: their ability to orchestrate the proper movement of immune cells. As Tables 1 and **2**  Correlation between BDNF expression and chemokine receptors in PAADCCR1CCR2CCR3CCR4CCR5CCR6CCR7CCR8CCR9CCR10CX3CR1CXCR1CXCR2CXCR3CXCR4CXCR5CXCR6XCR1

Genes (18): CCR1, CCR10, CCR2, CCR3, CCR4, CCR5, CCR6, CCR7, CCR8, CCR9, CX3CR1, CXCR1, CXCR2, CXCR3, CXCR4, CXCR5, CXCR6, XCR1
Column: DM2021-7842035.nxml--Chemokine_receptor

Paper: PMC8589485
